Paper: PMC9599544
Source: Rummagene, which extracts columns of genes from supplementary tables. Genes are given as human symbols even where the study used another organism, and not in the table's order.

Column: biomolecules-12-01338.nxml--Genes
Caption: 15 s, and 95 °C for 15 s. The primer pairs are shown in **Table 1**  Primer sequences of different genes for qPCR analysisIL-1βTNFαMCP-1IL-4IL-10IGF-1CNTFNGFNT-3BDNFGAPDH
Genes (8): CNTF, NTF3, NGF, IL10, GAPDH, CCL2, BDNF, IL4
